Paper: PMC12646269
Source: Rummagene, which extracts columns of genes from supplementary tables. Genes are given as human symbols even where the study used another organism, and not in the table's order.

Column: pnas.2513468122.sapp.pdf-0-Gene_symbol
Genes (16): AR, ASCL1, CHGA, DLL3, FOXA2, GAPDH, KRT14, KRT8, NEUROD1, ONECUT2, PEG10, RUNX1, SOX2, SOX9, SYP, TBX2

Column: pnas.2513468122.sapp.pdf-1-Antibody
Genes (16): ASCL1, CHGA, ENO2, FOXA1, FOXA2, GAPDH, MYCN, NCAM1, NEUROD1, NEUROG1, ONECUT1, ONECUT2, PAX6, SOX2, SYP, TBX2
